Paper: PMC11303402 (part 2 of 3)
Source: Rummagene, which extracts columns of genes from supplementary tables. Genes are given as human symbols even where the study used another organism, and not in the table's order.

Column: 41467_2024_50159_MOESM11_ESM.xlsx-SupplementaryData8-Unnamed_16
Genes (2378): A1BG, A3GALT2, ABCA7, ABCC1, ABCG2, ABHD17A, ABHD17B, ABLIM2, ABO, ABR, ACIN1, ACKR3, ACOT1, ACOT11, ACOXL, ACSF3, ACTG1, ACTR3B, ACTR8, ACTRT2, ADA2, ADAD1, ADAMTS10, ADAMTS13, ADAMTS4, ADAMTS7, ADAMTSL4, ADAMTSL5, ADAR, ADCK2, ADCY3, ADCY5, ADCY7, ADD1, ADGRB1, ADGRE1, ADGRE2, ADGRF3, ADGRL1, ADH1C, ADI1, ADIG, ADM5, ADRA2A, ADRA2C, ADRM1, ADSL, AEBP2, AFF3, AFMID, AGAP2, AGO2, AGPAT2, AGPAT3, AGRN, AHDC1, AHNAK, AHSA1, AIF1, AIPL1, AJAP1, AKAP8, AKIRIN2, AKR1E2, AKT2, AKT3, ALDH3B1, ALDH3B2, ALG10, ALKAL2, ALLC, ALPP, AMH, AMN, AMOTL2, AMT, ANGPTL2, ANHX, ANKAR, ANKFY1, ANKLE2, ANKMY1, ANKRD13D, ANKRD2, ANKRD28, ANKRD33B, ANKRD35, ANKRD60, ANKRD63, ANO10, ANO8, ANPEP, ANXA11, ANXA7, AP3M2, AP5M1, AP5Z1, APC2, APEX1, APH1B, APOBEC3B, APOC2, APOL3, APTX, AQP11, AQP7, ARAP1, ARFIP2, ARHGAP22, ARHGAP25, ARHGAP27, ARHGAP45, ARHGAP8, ARHGAP9, ARHGEF1, ARHGEF10L, ARHGEF15, ARHGEF16, ARHGEF18, ARHGEF25, ARHGEF4, ARHGEF7, ARID1A, ARID1B, ARID3A, ARK2C, ARPP21, ARRB2, ARRDC2, ARRDC5, ARSA, AS3MT, ASB13, ASIP, ASL, ASNS, ASPDH, ASPNAT, ASPSCR1, ASS1, ATAD3B, ATF4, ATF7IP, ATG16L2, ATG4C, ATG7, ATOSA, ATP1A1, ATP1B3, ATP2A3, ATP4B, ATP5F1A, ATP5F1B, ATP5F1D, ATP6V1H, ATP8B1, ATRAID, ATXN7L3B, AVIL, AXIN1, AZU1, B2M, B3GALT6, B3GNT3, B3GNT4, B3GNT7, B3GNT9, B4GALNT1, B4GALNT4, B4GALT6, BACH2, BAHD1, BAIAP3, BANF2, BANP, BARHL1, BASP1, BAZ2B, BCAN, BCAS4, BCAT1, BCDIN3D, BCL11A, BCL11B, BCL2A1, BCL2L14, BCL3, BCL6B, BCL7A, BCL9, BCL9L, BCO1, BDH1, BDNF, BHLHA15, BIRC6, BLVRA, BMP1, BMP4, BMP6, BNIP3, BRD1, BRD2, BRD9, BRF1, BRF2, BRMS1L, BSG, BST2, BTAF1, BTBD18, BTBD19, BTG4, BTLA, BZW1, C11orf21, C11orf58, C11orf68, C14orf180, C15orf62, C16orf86, C17orf107, C19orf25, C19orf84, C1GALT1C1L, C1QL3, C1QL4, C1QTNF12, C1QTNF8, C1R, C1orf54, C1orf94, C20orf96, C2CD2, C2CD4C, C3orf80, C4orf54, C5orf63, C6orf118, C6orf132, C6orf47, C7orf25, C8orf58, C9orf43, C9orf72, CA5A, CABLES1, CABP1, CACNA1H, CACNA1I, CACNA2D2, CACNA2D4, CACNB2, CACNG2, CACUL1, CALCRL, CALN1, CALY, CAMK1D, CAMKK1, CAPN2, CAPS2, CARD11, CARHSP1, CARS1, CASKIN1, CASP8, CASZ1, CATSPERQ, CBFA2T3, CBLB, CBR1, CBX4, CBX6, CBX8, CC2D2A, CCDC137, CCDC144A, CCDC152, CCDC169, CCDC175, CCDC180, CCDC187, CCDC200, CCDC62, CCDC8, CCDC81, CCDC88C, CCDC89, CCDC9B, CCK, CCL25, CCM2, CCND1, CCND3, CCNL1, CCNP, CCZ1B, CD164L2, CD177, CD180, CD200, CD247, CD248, CD300LD, CD37, CD46, CD69, CD7, CD70, CD9, CDC14B, CDC16, CDC20, CDC42EP3, CDC50B, CDH13, CDH22, CDH4, CDK10, CDK17, CDK18, CDKL1, CDKL4, CDKN2AIP, CDKN2C, CDRT15L2, CEBPA, CEBPB, CEBPG, CELA3B, CELF2, CELF5, CELF6, CELSR1, CEP164, CEP170B, CERS1, CES1, CFAP144, CFAP161, CFAP410, CFAP69, CFD, CFDP1, CFL1, CFL2, CH25H, CHD1L, CHD5, CHD6, CHD7, CHIC2, CHID1, CHLSN, CHMP1B, CHMP4B, CHMP6, CHRAC1, CHRM3, CHRNA2, CHST15, CHST5, CHSY1, CIAO3, CIB1, CIC, CILP2, CIMIP2B, CIRBP, CIROZ, CKB, CKS2, CLCA1, CLCF1, CLCN3, CLCN7, CLDN14, CLDN9, CLEC18A, CLIC1, CLIC3, CLIC4, CLIC6, CLIP2, CLIP4, CLK1, CLPTM1L, CLSTN1, CLTCL1, CLXN, CMC1, CMIP, CMPK1, CMTM8, CMYA5, CNKSR1, CNOT12, CNPY1, CNR2, CNRIP1, CNTNAP2, CNTROB, COG4, COIL, COL20A1, COL22A1, COL23A1, COL5A1, COMMD9, COMP, COMT, COPRS, COPS4, COPS5, COPS8, COQ8A, CORO2B, CORO6, COX7C, COXFA4L2, CPEB3, CPED1, CPLANE2, CPNE9, CPOX, CPQ, CPT1B, CPT2, CPXM1, CRB2, CRELD2, CRHBP, CRIP2, CRTAC1, CRTAP, CRTC1, CRY2, CRYAA, CRYBG1, CSNK1A1, CSNK1G2, CST3, CTAGE1, CTBP2, CTDSP2, CTNNA1, CTRB2, CTSL, CTSS, CTU1, CTXN1, CUEDC1, CUL9, CUX1, CUX2, CWF19L1, CYB561, CYB5B, CYP26C1, CYP27B1, CYP2B6, CYP2E1, CYP2S1, CYP2W1, CYP4V2, CYREN, CYRIB, CYTH2, DAB2IP, DAGLB, DAO, DAP, DAZAP1, DCAF4L2, DCAKD, DCDC2, DCP1A, DCTD, DCTN2, DDAH2, DDB1, DDO, DDR1, DDX18, DDX19A, DDX25, DDX39A, DDX43, DECR2, DEFA5, DEFB115, DEGS2, DEPP1, DGCR6, DGKQ, DHH, DHRS12, DHX15, DIABLO, DIO3, DIP2A, DIP2C, DIPK1A, DIRAS3, DISP3, DKK4, DLD, DLG1, DLK1, DLL1, DLX6, DMTN, DNAH1, DNAH5, DNAH9, DNAJA1, DNAJB1, DNAJB12, DNAJB4, DNAJB6, DNAJC15, DNASE1L2, DNASE2B, DND1, DNMT3A, DNTT, DOHH, DOK4, DOK7, DPEP1, DPEP3, DPF1, DPYSL2, DRAXIN, DRC1, DRC5, DRD5, DSE, DTHD1, DTNBP1, DTX1, DUS1L, DUSP2, DUSP26, DUSP29, DUSP5, DUT, DYNLT5, DYRK1A, DYSF, E2F3, E2F6, EBF1, EBF4, ECE2, ECH1, ECHDC1, ECHDC3, ECHS1, ECI1, ECT2L, EDAR, EDARADD, EDEM1, EDF1, EDN1, EDN2, EDN3, EEF1G, EEF2, EEF2K, EEFSEC, EFHB, EFNA2, EFNA4, EFNB2, EFNB3, EGFR, EGLN3, EGR3, EHD2, EID3, EIF2AK1, EIF2AK4, EIF3D, EIF4EBP1, EIF4G2, EIF4G3, ELANE, ELAPOR2, ELF1, ELFN1, ELK3, ELMO1, ELMO3, ELN, ELOF1, EMC3, EMID1, EMILIN1, EMP2, ENGASE, ENPP1, ENTPD8, ENTREP1, EPHA2, EPHA8, EPHB4, EPHX2, EPPK1, EPS15L1, ERCC6L2, EREG, ERGIC1, ERICH1, ERLN, ERRFI1, ESRP2, ESRRB, ESRRG, ESYT2, ESYT3, ETNK1, ETS1, ETV2, ETV6, EVA1C, EVPL, EXD3, EXOC3, EXOSC7, EXT1, EXTL3, EYA2, EZR, F11R, FAAP20, FADD, FAM110C, FAM114A1, FAM120B, FAM131A, FAM133B, FAM163B, FAM171A2, FAM174B, FAM178B, FAM193A, FAM240C, FAM53A, FAM78A, FAM90A1, FANCG, FARP2, FARSB, FASN, FBLN1, FBLN7, FBRSL1, FBXL14, FBXL20, FBXL5, FBXO17, FBXO31, FBXO45, FBXO47, FBXO5, FBXO7, FBXW11, FCGR2A, FCHO1, FCN1, FCSK, FDFT1, FEM1A, FEM1B, FES, FGD4, FGF12, FGF20, FGF5, FGF7, FGFBP1, FGFR3, FGFRL1, FGG, FIS1, FLI1, FLRT1, FLT3LG, FLYWCH1, FMOD, FNBP1L, FNDC7, FNTA, FOXC1, FOXD4, FOXD4L1, FOXD4L4, FOXI2, FOXK1, FOXK2, FOXN1, FOXN3, FOXO3, FOXP1, FOXS1, FRMD4A, FRY, FRYL, FSCN2, FSTL3, FTCD, FTH1, FUS, FYB1, FYN, FYTTD1, FZD5, FZD7, GAB4, GABARAP, GABBR1, GABRA5, GADD45B, GAL3ST1, GAL3ST2, GAL3ST3, GALNT11, GALNT2, GALNT9, GAPT, GARIN5A, GAS2, GAS6, GATA2, GATA4, GATD1, GATD3, GATM, GBX1, GBX2, GCK, GCNT2, GCSAML, GDF7, GDI2, GDNF, GET3, GET4, GFI1B, GFOD1, GFRAL, GFY, GGCX, GGN, GHSR, GIT1, GJA10, GJD4, GLB1L, GLE1, GLI2, GLT1D1, GLT8D1, GLYATL1, GMEB2, GMPPB, GMPR, GNA11, GNA12, GNAI1, GNAQ, GNAT1, GNAZ, GNB1, GNB1L, GNG8, GOLGA3, GOLGA8J, GP1BA, GP1BB, GP6, GPBP1, GPC5, GPC6, GPHN, GPR151, GPR183, GPR4, GPR45, GPR52, GPR68, GPR78, GPR84, GPRIN1, GPSM1, GRAMD4, GRB2, GRIN2D, GRIN3B, GRM2, GRM4, GSDMD, GSE1, GSN, GSTM5, GSTO2, GSTP1, GSX2, GTF2IRD1, GUCD1, GUCY2D, GUK1, GZMM, H1-3, H1-8, H2AC25, H4C8, H6PD, HAS3, HASPIN, HBQ1, HCAR1, HDGFL1, HDGFL2, HDLBP, HELZ2, HEYL, HHEX, HIC1, HID1, HIPK2, HIPK4, HIVEP3, HLA-C, HLA-DMB, HLA-DOA, HLA-DPA1, HLA-DQB2, HLA-DRB1, HLA-DRB5, HLF, HMGA1, HMGB1, HNRNPA3, HNRNPC, HNRNPDL, HNRNPH1, HNRNPL, HOATZ, HOOK2, HOPX, HOXA10, HOXA2, HOXA3, HOXA4, HOXA5, HOXA6, HOXB3, HOXB4, HOXB6, HOXB8, HOXB9, HP1BP3, HPCAL1, HPS5, HRH1, HRNR, HS1BP3, HS3ST3A1, HS3ST6, HSD17B1, HSD17B6, HSDL2, HSF2BP, HSF4, HSH2D, HSPA12B, HSPA14, HSPA9, HSPB6, HTD2, HTR2A, HTRA1, HUNK, HYCC2, HYKK, IBA57, ICAM5, IER2, IER5L, IFFO1, IFFO2, IFI27L2, IFITM1, IFITM3, IFNAR1, IGDCC3, IGF2, IGF2BP1, IGFBP7, IGLL1, IGLON5, IGSF9B, IHO1, IKBKB, IL10, IL11RA, IL12RB1, IL15RA, IL17C, IL17REL, IL24, IL36R, INAFM2, INF2, ING2, INHBA, INO80C, INO80D, INPP4B, INPP5A, INPP5F, INSR, INSYN2A, INSYN2B, INTS1, INTS8, IP6K2, IQCE, IQSEC3, IRF2BP1, IRF4, IRS2, IRX1, ISL2, ISOC2, ISY1, ISYNA1, ITGAE, ITGAL, ITGAX, ITGB1, ITGB2, ITIH5, ITM2B, ITPKB, ITSN2, IVD, JAK2, JAKMIP1, JAM3, JARID2, JMY, JPT2, JRKL, JUP, KANK1, KANK3, KANSL1, KANSL2, KASH5, KAT2B, KAZALD1, KBTBD11, KBTBD2, KBTBD8, KCNAB2, KCNAB3, KCNG2, KCNH2, KCNH7, KCNIP2, KCNJ1, KCNJ11, KCNJ18, KCNJ4, KCNMB1, KCNN4, KCNQ1, KCNQ2, KCNQ5, KCNV1, KCTD15, KCTD16, KCTD5, KDM2B, KDM4B, KDM5B, KDM6B, KIAA0513, KIAA2013, KIF13A, KIF21B, KIRREL1, KIT, KLF12, KLF2, KLF4, KLF5, KLF6, KLF9, KLHDC4, KLHDC7B, KLHL21, KLHL26, KLK5, KLRD1, KNDC1, KNL1, KPNA4, KPNA5, KPTN, KRABD3, KRT40, KRTCAP3, KYAT3, L3MBTL1, L3MBTL4, LACTB, LAG3, LAIR1, LAMB4, LAMC3, LANCL1, LAP3, LAPTM4B, LAT, LATS1, LBHD2, LBX2, LCN12, LCN9, LCNL1, LCORL, LCP2, LDB2, LDHD, LDLR, LDLRAD4, LDLRAP1, LEFTY2, LEP, LETMD1, LEUTX, LGALS3BP, LHPP, LHX3, LHX6, LIAT1, LIMCH1, LIME1, LINGO1, LINGO3, LITAF, LMAN1, LMF1, LMNA, LMNB1, LMO2, LMO4, LMO7, LMOD3, LMTK3, LMX1B, LOC728392, LPCAT1, LRAT, LRCH4, LRFN1, LRMDA, LRP8, LRPAP1, LRRC24, LRRC27, LRRC36, LRRC39, LRRC4, LRRC43, LRRC47, LRRC4B, LRRC4C, LRRC73, LRRC75A, LRRFIP1, LRRFIP2, LRRN2, LSM11, LSM14B, LSM3, LSM7, LSP1, LTA, LTA4H, LTBP3, LTBP4, LTBR, LTO1, LUC7L3, LY6G5C, LY6H, LYPLA2, LYPLAL1, LYZL1, LZTFL1, MAB21L2, MAB21L4, MACF1, MACROD1, MAD1L1, MAEA, MAF, MAF1, MAFA, MAGEL2, MAML1, MAN2A2, MAN2B1, MAN2C1, MAP1B, MAP1LC3B, MAP1LC3C, MAP2, MAP2K3, MAP3K5, MAP3K6, MAP3K7CL, MAPDA, MAPK13, MAPK14, MAPK15, MAPK9, MAPRE2, MARCKSL1, MASP2, MAST4, MAT2B, MATN4, MATR3, MBNL1, MBP, MCF2L, MCFD2, MCM3, MCM3AP, MCM5, MCUR1, MDFI, MDGA1, MED15, MEF2A, MEGF6, MEIG1, MEIOB, MELTF, MERTK, METRN, METRNL, METTL13, MEX3A, MEX3C, MEX3D, MFNG, MFSD2A, MFSD6, MFSD6L, MGAT3, MGLL, MGMT, MIB2, MICALL2, MINK1, MIS18BP1, MKLN1, MLLT1, MLLT6, MLPH, MME, MMEL1, MMP17, MMP23B, MMP9, MN1, MOB2, MOB3A, MOBP, MOK, MORC2, MOV10, MOV10L1, MPHOSPH6, MPL, MPO, MPPED2, MPZL1, MRNIP, MRPL17, MRPL21, MRPL28, MRPL55, MRTFA, MSANTD1, MSH2, MSH4, MSI2, MSLN, MSRA, MTA2, MTAP, MTDH, MTERF4, MTFR2, MTHFR, MTMR10, MTMR3, MTOR, MTSS2, MTURN, MTUS1, MUC6, MVP, MXD3, MYBBP1A, MYG1, MYH11, MYH9, MYL10, MYL12B, MYLK, MYLK4, MYO1C, MYO1G, MYO7A, MYPOP, MYT1, N4BP1, N4BP2L1, NAA20, NAA38, NAB1, NACC2, NADK, NANOS1, NANOS3, NANS, NAP1L5, NAPA, NAPG, NARS2, NAT10, NAT14, NAV1, NAXD, NBPF12, NCF1, NCOR2, NDE1, NDUFA11, NDUFAF6, NDUFAF8, NDUFB1, NDUFB9, NDUFS7, NECTIN1, NEDD4, NEK6, NEK7, NET1, NEURL3, NFAM1, NFATC1, NFATC2, NFATC3, NFATC4, NFE2L1, NFE2L2, NFE2L3, NFIB, NFIC, NFIX, NFKBIA, NFKBID, NFYC, NGB, NHSL1, NICOL1, NIPA2, NKAIN2, NKD1, NKX1-1, NKX2-3, NKX2-4, NLGN2, NLRC3, NLRP2, NLRP6, NME1-NME2, NME2, NMUR2, NOC4L, NOD2, NOL12, NOL4L, NOLC1, NOS3, NOSIP, NOVA2, NOXO1, NPAS1, NPAS4, NPC1L1, NPEPPS, NPHP1, NPIPB11, NPIPB6, NPM2, NPR2, NQO2, NR1D2, NR1H2, NR2F6, NR4A2, NRARP, NRAS, NRIP2, NRP1, NRXN2, NSD2, NSD3, NSUN2, NSUN6, NT5C2, NTF3, NTMT1, NTRK2, NTSR2, NUB1, NUCLEOLIN, NUDT5, NUDT8, NUMBL, NUTM2G, NXN, NXPH2, NXT1, OBP2B, OLA1, OLFML2B, OLIG2, OPRD1, OR11H12, OR13A1, OR2B11, OR2V1, OR2W3, OR4D9, OR4E1, OR4N5, OR6J1, OR8S1, OR9Q1, ORAI2, ORM2, ORMDL1, OSBPL5, OSGIN1, OTOP1, OTOS, OTUB1, OTUB2, OXLD1, P2RX2, P2RY11, P2RY6, PABIR1, PABPC1, PABPC1L, PABPN1L, PADI2, PADI6, PAFAH1B1, PAIP2, PAK2, PAK4, PALM, PALS2, PAM16, PAN3, PANK4, PANX2, PAQR5, PARD3, PARP11, PARP4, PARS2, PARVG, PATZ1, PAWR, PAX5, PBX1, PCBP3, PCCB, PCDH12, PCDH9, PCDHB11, PCDHB15, PCDHB16, PCDHB2, PCDHGA10, PCDHGA2, PCDHGA3, PCDHGA4, PCDHGA6, PCDHGA8, PCDHGA9, PCDHGB1, PCDHGB6, PCDHGC5, PCF11, PCGF3, PCNT, PCSK9, PDCD2, PDE1B, PDE4A, PDE4D, PDE6B, PDE8B, PDGFA, PDGFB, PDK2, PDLIM4, PDXDC1, PDXK, PDZRN4, PEAK3, PEG10, PEMT, PEPD, PEX14, PEX26, PFKFB3, PFKP, PFN3, PGAM2, PGAP2, PGPEP1L, PHAF1, PHB1, PHF21B, PHIP, PHKG1, PHKG2, PHLDA1, PHLPP1, PHOX2A, PI4KB, PIANP, PIAS4, PIEZO1, PIGL, PIGM, PIGV, PIGZ, PIH1D1, PIK3CB, PIK3CD, PIK3R2, PIK3R6, PIP5K1A, PIP5K1B, PIP5K1C, PISD, PITPNC1, PITRM1, PITX3, PKD2L2, PLA2G2C, PLAC8, PLAUR, PLCB2, PLCB4, PLCD4, PLCH2, PLD4, PLD6, PLEC, PLEKHA1, PLEKHA5, PLEKHA6, PLEKHG2, PLEKHG5, PLEKHM1, PLK1, PLXDC1, PLXNB2, PLXNC1, PM20D1, PMAIP1, PNMA1, PNOC, PNPLA2, PNPLA6, PNPT1, PNRC1, PODNL1, PODXL2, POLD1, POLD4, POLR2C, POLR3E, POLR3GL, POM121L12, POMK, POMZP3, PON1, POP7, POTEB2, POTEB3, POU2AF2, POU4F1, POU4F2, PPFIA3, PPIA, PPIF, PPIL2, PPL, PPP1CB, PPP1R10, PPP1R11, PPP1R13L, PPP1R2, PPP1R37, PPP1R3E, PPP2CA, PPP2CB, PPP2R2C, PPP2R2D, PPP2R3A, PPP3CC, PPP4R4, PRAM1, PRDM10, PRDM11, PRDM16, PRDM8, PREX1, PREX2, PRICKLE2, PRKAG2, PRKAR1A, PRKCE, PRKCZ, PRKG2, PRKRIP1, PRMT2, PRMT7, PRNP, PROKR1, PROM1, PRP4K, PRPF40A, PRPF40B, PRR23A, PRR23D1, PRR5, PRRT1, PRSS1, PRSS16, PRSS2, PRSS21, PRSS3, PRSS8, PRTN3, PSAT1, PSD, PSMA8, PSMB7, PSMB9, PSMC2, PSMD14, PTBP1, PTCHD4, PTGDS, PTGER1, PTGES, PTGES3, PTGR3, PTMS, PTP4A2, PTPN1, PTPN2, PTPRA, PTPRC, PTPRCAP, PTPRD, PTPRE, PTPRF, PTPRN2, PTPRS, PTPRU, PTTG1IP, PTX4, PURA, PVALEF, PWWP2B, PWWP3A, PXDN, PXDNL, PYGB, PYGO1, QKI, QSOX1, QTMAN, QTRT1, R3HDM4, R3HDML, RAB11FIP3, RAB11FIP4, RAB15, RAB32, RAB34, RAB3C, RAB40C, RAB6D, RABAC1, RABGAP1, RABGAP1L, RAE1, RAI1, RALGDS, RAMP1, RAMP3, RAN, RANBP17, RANBP3, RAP1GAP, RAPGEF1, RAPGEF6, RARG, RARRES2, RASA3, RASAL2, RASD2, RASGEF1A, RASL10A, RASSF1, RASSF5, RASSF9, RBM23, RBM26, RBM33, RBM4, RBM4B, RBPJ, RBPJL, RBSN, RC3H1, RCAN1, RCC1, RCC2, RCN1, RCOR2, RELT, RETREG1, REXO1, REXO4, RFPL1, RFX2, RFXANK, RGMA, RGPD2, RGPD8, RGS10, RGS11, RGS12, RGS3, RHBDF2, RHBDL3, RHOD, RHOF, RHOH, RIGI, RIMBP2, RIMS3, RIN2, RIN3, RING1, RIPK1, RIPK4, RIPPLY3, RIT1, RMND1, RNASEH2B, RND2, RNF126, RNF130, RNF168, RNF207, RNF213, RNF220, RNF224, RNF225, RNF24, RNF39, RNF4, RNF40, RNF43, RNF6, RNH1, ROPN1L, ROR2, RPA1, RPH3AL, RPL13, RPL15, RPL17, RPL26L1, RPL31, RPL36, RPL37, RPL41, RPL7, RPL9, RPLP0, RPLP1, RPN1, RPRML, RPS13, RPS15A, RPS16, RPS29, RPS3A, RPS6KA2, RRAS, RRN3, RRP12, RRP8, RSPH10B, RSPH10B2, RSRC2, RTKN, RTL10, RTN4RL2, RUNX1, RUNX2, RUNX3, RWDD2B, RXRA, RYBP, RYR1, S100A13, S100B, S1PR2, SAC3D1, SACK1F, SACK1G, SACS, SALL3, SANBR, SARDH, SARM1, SATB1, SBNO2, SCAMP4, SCAND3, SCARB1, SCARF1, SCARF2, SCART1, SCCPDH, SCFD1, SCGB3A1, SCN1B, SCUBE1, SDAD1, SDC1, SDCBP, SDK1, SEC11A, SEC14L1, SEC23B, SEC31B, SEC61B, SECTM1, SEL1L3, SELENOM, SELENOW, SELL, SEMA4A, SEMA4C, SEMA4D, SEMA6C, SEPHS1, SEPTIN5, SEPTIN9, SERF2, SERP2, SERPINB1, SERPINB5, SERPINB6, SERPINF1, SERPINH1, SERTAD1, SERTAD2, SET, SETD3, SETD9, SETDB1, SEZ6, SF3A2, SF3A3, SFPQ, SFT2D3, SFTPD, SFXN1, SGPP1, SGSM1, SGTA, SH2B2, SH3BP2, SH3BP4, SH3PXD2A, SH3RF1, SH3TC1, SHANK1, SHANK2, SHC2, SHISA5, SHISA7, SHISAL1, SHROOM1, SIGIRR, SIGLEC9, SIM2, SIN3A, SIPA1L3, SIRT4, SIRT7, SKI, SLC12A4, SLC12A5, SLC12A7, SLC16A4, SLC16A7, SLC16A8, SLC17A5, SLC17A9, SLC1A4, SLC20A2, SLC22A12, SLC22A23, SLC25A10, SLC25A32, SLC28A3, SLC2A3, SLC35D2, SLC35E2B, SLC35E4, SLC35H1, SLC37A1, SLC38A1, SLC38A4, SLC39A10, SLC3A2, SLC44A2, SLC44A4, SLC44A5, SLC45A4, SLC46A2, SLC46A3, SLC47A1, SLC4A2, SLC5A1, SLC5A10, SLC5A2, SLC66A1, SLC68A1, SLC6A3, SLC7A1, SLC9A3, SLCO3A1, SLCO4A1, SLFN12L, SLFN5, SLITRK5, SMAD2, SMAD3, SMAD6, SMAD7, SMAP2, SMARCA2, SMARCD1, SMC1B, SMG6, SMIM10L1, SMIM17, SMIM18, SMIM20, SMIM23, SMIM24, SMIM32, SMOC1, SMOC2, SMPD2, SMPD3, SMYD3, SNAI1, SNAPC5, SNED1, SNRNP27, SNRNP35, SNRNP40, SNRPD2, SNTG2, SNX29, SOCS1, SORCS3, SORL1, SOX10, SOX18, SOX7, SP1, SP6, SPACA7, SPACA9, SPAG4, SPAG6, SPATA19, SPATA2, SPATA33, SPDYE1, SPECC1, SPEF1, SPEG, SPEN, SPG7, SPHK2, SPI1, SPIB, SPIRE2, SPMIP3, SPMIP8, SPNS2, SPON2, SPPL2B, SPPL2C, SPRED2, SPRING1, SPRR2B, SPRTN, SPRY1, SPSB1, SPSB4, SPTLC1, SQOR, SRC, SRF, SRP68, SRPRB, SRRM1, SRSF1, SRSF11, SRSF3, SRSF7, SSBP3, SSC5D, SSR1, SSR3, SSTR5, SSUH2, ST18, ST3GAL1, ST6GAL1, ST6GALNAC2, ST6GALNAC6, ST8SIA1, STARD13, STAT5A, STING1, STK10, STK11, STK17B, STK24, STMN3, STN1, STON1, STOX2, STRA8, STRIT1, STX1B, STX4, STXBP2, STYK1, STYXL1, SUN1, SVIL, SVOPL, SYNE1, SYNE2, SYNJ2, SYNPR, SYPL1, SYT6, SYT8, SYTL1, SZRD1, TAB2, TACC1, TACC3, TAF1B, TAF8, TAFA2, TAFA5, TAGLN, TAL1, TALDO1, TAMALIN, TARS2, TASOR, TBC1D15, TBC1D16, TBC1D22A, TBC1D32, TBC1D5, TBX1, TCAF1, TCEA2, TCF3, TCF4, TCF7, TCHP, TCP1, TCP11, TCTN1, TEAD1, TEKT4, TELO2, TESMIN, TEX101, TEX2, TEX47, TFAP2E, TFB2M, TFDP2, TGFBR1, TGFBR2, TGFBR3L, TGS1, TH, THAP4, THNSL2, THRA, THTPA, THUMPD1, TIAM1, TICAM1, TIGAR, TIMM13, TIMP3, TINAGL1, TINCR, TJP3, TLE2, TMC3, TMC4, TMEM130, TMEM14C, TMEM150B, TMEM175, TMEM178A, TMEM18, TMEM181, TMEM190, TMEM200B, TMEM210, TMEM220, TMEM230, TMEM240, TMEM63A, TMEM72, TMEM86B, TMEM88, TMEM8B, TMEM92, TMIGD3, TNFAIP8, TNFRSF10B, TNFRSF10D, TNFRSF11A, TNFRSF18, TNFRSF1A, TNFRSF21, TNFRSF25, TNFRSF4, TNFRSF6B, TNK2, TNNI1, TNNI3, TNPO2, TNR, TNRC18, TNRC6B, TNRC6C, TNS2, TNXB, TOMM7, TOP2B, TOR4A, TP53I13, TP53TG3, TP53TG5, TP73, TPCN1, TPD52, TPD52L2, TPH1, TPM2, TPM4, TPO, TPSAB1, TPSG1, TPTE2, TRA2B, TRABD2B, TRADD, TRAPPC10, TRAPPC11, TRAPPC5, TRIB1, TRIM14, TRIM24, TRIM29, TRIM41, TRIM46, TRIM51, TRIM71, TRIML1, TRIOBP, TRIP10, TRIP12, TRIP6, TRMU, TRPM2, TRPM4, TRPM5, TRPS1, TRPT1, TRPV4, TSKS, TSPAN11, TSPAN16, TSPAN9, TSPEAR, TSSK6, TTBK1, TTC16, TTC8, TTC9C, TTI1, TTLL10, TTYH3, TUBA1C, TUBA3E, TUBGCP3, TUSC2, TVP23A, TWIST1, TXNIP, U2AF1, UBAC1, UBAC2, UBAP1L, UBASH3A, UBASH3B, UBB, UBC, UBE2D3, UBE2F, UBE2G2, UBE2I, UBE2J2, UBE4B, UBR2, UBXN11, UBXN6, UCK1, UCN, UFSP1, UGGT1, ULK1, UNC13D, UNC93B1, UNCX, UNG, UNK, UNKL, UPF1, UPK1A, UPK3A, UQCC4, UQCRB, URAD, URI1, USP10, USP14, USP15, USP35, USP36, USP42, USP43, USP48, USP7, UTF1, UTP6, UVSSA, VAPA, VARS1, VASH1, VASP, VAV2, VEZF1, VMA22, VPREB1, VPS26C, VPS37B, VPS37C, VSIG2, VSTM1, VSTM2L, VSX2, VWF, VXN, WASHC4, WBP1L, WBP2, WDR18, WDR24, WDR27, WDR55, WDR88, WDR89, WDR97, WFDC1, WFDC2, WFIKKN1, WIPF2, WIPF3, WNK4, WNT11, WNT4, WNT7B, WRAP53, WRNIP1, WSB1, WT1, WTIP, WWOX, XPO7, XRCC3, YES1, YJEFN3, YWHAE, YWHAZ, ZACN, ZAR1, ZBTB10, ZBTB16, ZBTB20, ZBTB22, ZBTB26, ZBTB35, ZBTB4, ZBTB40, ZBTB46, ZBTB7A, ZBTB9, ZC3H12D, ZC3H7A, ZC3HAV1, ZC3HAV1L, ZCCHC2, ZCCHC8, ZDHHC22, ZDHHC23, ZDHHC7, ZDHHC8, ZFAND2B, ZFAND6, ZFC3H1, ZFHX3, ZFP36, ZFP37, ZFP42, ZFP57, ZFP64, ZFTA, ZFYVE21, ZKSCAN1, ZMIZ1, ZMIZ2, ZMYND15, ZMYND8, ZNF114, ZNF121, ZNF135, ZNF138, ZNF160, ZNF232, ZNF251, ZNF257, ZNF267, ZNF273, ZNF282, ZNF316, ZNF318, ZNF32, ZNF34, ZNF384, ZNF385A, ZNF385D, ZNF394, ZNF395, ZNF410, ZNF414, ZNF418, ZNF429, ZNF439, ZNF44, ZNF469, ZNF487, ZNF496, ZNF521, ZNF524, ZNF525, ZNF536, ZNF543, ZNF562, ZNF564, ZNF568, ZNF586, ZNF587B, ZNF598, ZNF606, ZNF610, ZNF616, ZNF627, ZNF649, ZNF675, ZNF696, ZNF70, ZNF714, ZNF718, ZNF723, ZNF727, ZNF729, ZNF730, ZNF732, ZNF735, ZNF750, ZNF75A, ZNF786, ZNF787, ZNF789, ZNF790, ZNF791, ZNF808, ZNF816-ZNF321P, ZNF845, ZNF875, ZNF878, ZNF879, ZNF91, ZPBP2, ZSCAN1, ZZZ3
